Paper: PMC12075630
Source: Rummagene, which extracts columns of genes from supplementary tables. Genes are given as human symbols even where the study used another organism, and not in the table's order.

Column: 41467_2025_59034_MOESM3_ESM.xlsx-S_Data_3-Unnamed_1
Genes (9): ENPP7, NEU1, PATE4, PCLAF, PSG7, S100A13, SIRPA, SUMF1, TBCA

Column: 41467_2025_59034_MOESM3_ESM.xlsx-S_Data_3-Unnamed_3
Genes (15): ANXA2, APOA5, ENPP7, NCAM1, OXT, PATE4, PCLAF, PROK2, PSG4, PZP, S100A13, SIRPA, SPINT3, SUMF1, TBCA

Column: 41467_2025_59034_MOESM3_ESM.xlsx-S_Data_4-Unnamed_1; 41467_2025_59034_MOESM3_ESM.xlsx-S_Data_4-Unnamed_3
Genes (81): ACHE, ACRV1, ANG, APOE, BCL2L11, BST1, C4BPB, C8B, CA3, CA6, CALCB, CCL19, CCL21, CDH15, CGA, CHI3L1, CLEC4C, CNTN3, COL28A1, CPE, CXADR, DDR1, DKKL1, DLK1, DSG4, EDDM3B, ENPP5, ENPP7, FCGR3B, FCRLB, FOLR3, FSHB, GFRAL, GLA, HS6ST2, HYAL1, IDI2, IL19, IL1R2, IL1RAP, IL33R, INSL3, KLK12, KLK3, KLK4, LDLR, LEFTY2, LRPAP1, LRRC38, MATN3, MEGF9, MME, MUC13, NCAM1, NPTX1, NPTX2, OBP2B, OSMR, OXT, PAEP, PLA2G2A, PLB1, PM20D1, PROK1, PSPN, PZP, SGSH, SPINK1, SPINK2, SSC4D, SUSD4, TEX101, TGFB1, TOP1, TSPAN1, TSPAN8, TTR, UMOD, VEGFD, WFDC12, XPNPEP2
